Paper: PMC4651506 (part 4 of 4)
Source: Rummagene, which extracts columns of genes from supplementary tables. Genes are given as human symbols even where the study used another organism, and not in the table's order.

Column: pone.0143436.s003.xlsx-C7-Gene_Symbol
Caption: 926 and 893 DEGs, respectively. More detailed clustering results with DEGs are shown in **S3 Table**  List of genes in each cluster.(XLSX)  Click here for additional data file
Genes (769): A4GALT AAAS AAR2 ABCB8 ABCF1 ABCF2 ABHD11 ABI2 ABITRAM ACTR1B ADAMTS17 ADK ADPRS AFMID AGBL5 AGPS ALDH18A1 ALDH1L2 ALG12 ALG14 ALG2 AMD1 AMFR AMN ANGPTL2 ANKS1B ANKS6 AP1S1 AP3S1 AP4M1 APRT ARFGAP3 ARHGAP11A ARHGEF10 ARL1 ARL2BP ARLN ARMC6 ARMH3 ARNT ASAP3 ASCC3 ASF1B ASNS ASNSD1 ASPHD2 ASTN2 ATG7 ATOX1 ATP13A2 ATP4B ATP5IF1 ATP5MC2 ATP5ME ATPAF1 ATXN1 ATXN7L3 AUP1 AURKAIP1 AVEN B3GALNT2 B3GALT6 BACE1 BACH2 BBLN BCAS3 BCKDK BCL2L12 BDH2 BET1 BFAR BIVM BLOC1S5 BNIP3 BOLA1 BOP1 BPNT1 BPNT2 BRPF1 BUB1 C1GALT1C1 C6 CA9 CABLES2 CAPG CARD10 CARD9 CARNMT1 CBL CBLN1 CBX6 CCDC127 CCND2 CCNE1 CDC20 CDC27 CDC34 CDC42BPA CDC42EP5 CDCA3 CDCA7L CDH15 CDIN1 CDIPT CDK11A CDKAL1 CDT1 CEBPG CEL CELSR1 CENPN CEP89 CERS2 CFL2 CGRRF1 CHAC2 CHCHD4 CHCHD5 CHD4 CHURC1 CLDN2 CLEC5A CLPTM1L CMC1 CNIH1 CNPY2 COL8A1 COMMD5 COPB1 COPS5 COPZ1 COQ8A CREB1 CRP CTSV CYFIP1 CYP27C1 CZIB DACH1 DAD1 DCAF13 DCAF4 DCP2 DCTD DCTN2 DDIT4L DDX19A DEAF1 DERL3 DESI2 DGAT1 DHDDS DHRS1 DNAH8 DNAJA3 DNAJC16 DNAJC2 DNAJC21 DNAJC24 DNPEP DOLK DOP1A DPAGT1 DRC4 DSG2 DUS3L DZIP1 E2F1 E2F3 ECT2 EDEM2 EEF1A2 EGLN3 EI24 EIF2B1 EIF2B5 EIF2S2 EIF4E2 EIF4EBP1 EIF4EBP2 ELAVL4 ELOA ELOF1 ELP4 ENTPD4 ENTPD7 EPB41L1 EPRS1 ERGIC2 ESD ESYT1 ETF1 EXD2 EXOC4 EXOSC3 EYA3 FAM149B1 FAM174C FAM241B FAM53C FANCA FANCF FARSA FBXL15 FBXO44 FEN1 FERMT1 FKBP11 FKTN FLRT3 FNDC3A FNTB FOXK1 FOXP1 FSTL3 GABARAPL1 GALE GALK2 GALNT7 GAPDH GCAT GDPD5 GFUS GINS1 GJB1 GLDN GLO1 GNB1L GNPTG GOLPH3L GOSR1 GPANK1 GPATCH4 GPR143 GPT GPT2 GPX7 GRAMD1A GRPEL1 GSPT1 GTF2E2 GTF2IRD1 GTF3C4 GTF3C6 GUSB HAPLN3 HAPLN4 HARS2 HAUS1 HAX1 HBS1L HDHD5 HELZ HEMK1 HERC1 HGH1 HHATL HM13 HMMR HPN HPRT1 HPSE HPSE2 HS2ST1 HS6ST2 HSCB HSPA14 HSPA4 HSPB7 HSPBAP1 IAH1 ICMT ID4 IDS IFNGR1 IFT20 IGFBP1 IGFBP6 IL2RB INHBA INPP4A INTS7 ITGB5 JAGN1 JPT1 JUN KBTBD11 KBTBD4 KCND3 KCNH7 KCNJ1 KCNK7 KCTD15 KDELR2 KDELR3 KDM2A KIAA0825 KIAA2013 KNSTRN KPNA2 KPNA6 KRT14 KRT15 KRT17 KXD1 KYAT3 LAMTOR2 LAMTOR4 LANCL3 LARGE2 LARP1 LDHA LDHD LEPROTL1 LHPP LHX9 LIM2 LIN54 LIPI LPAR6 LRIG3 LRP1 LRRC24 LRRC3B LRRC59 LSM5 LTF LTV1 LYZ LZTR1 MAGI2 MAN1A2 MAN1B1 MAN2A1 MAP3K12 MAP7D3 MAPK4 MAPK9 MAPKAP1 MARCHF2 MBD2 MCM4 MCPH1 MCUB MDN1 ME3 MED4 MED9 MEF2B MEN1 MESD METAP1 METTL1 METTL22 METTL26 METTL5 MEX3B MKNK1 MMP1 MMP3 MOCS2 MON2 MPC2 MPDU1 MPI MPV17 MRAP2 MRPL15 MRPL2 MRPL34 MRPL42 MRPL54 MRPS11 MRPS18B MRPS34 MSMB MTFP1 MTFR1 MTHFD1 MTHFD2 MYBL1 MYD88 MYDGF MYO19 MYO5A MYO5B MYOF NAA10 NAA25 NAGPA NANP NANS NARS1 NCAPD3 NCAPG NCAPH2 NCLN NCSTN NDC1 NDC80 NDRG1 NDUFA11 NDUFA7 NDUFAF2 NDUFB10 NDUFB6 NECTIN2 NEIL1 NEK2 NEK6 NEMF NF2 NFKBIB NGDN NHEJ1 NLE1 NLN NOL6 NOS1AP NRCAM NRK NRXN3 NSF NSMCE4A NT5C1B NUDCD1 NUDCD2 NUDCD3 NUDT15 NUTM2D OCEL1 ODR4 OR1M1 OR6C6 ORMDL1 OSGEPL1 P3H4 P4HA3 PAH PAK4 PALLD PARD3B PARL PCLAF PCNA PCYOX1 PCYOX1L PDE12 PDE3A PDE6D PDK1 PDS5A PDXDC1 PDXP PELI2 PEX11B PEX19 PGK1 PGM2 PHF21A PHOSPHO2 PHPT1 PIAS1 PIGR PIGX PKMYT1 PLAT PLB1 PLEKHO1 PLOD1 PLPP1 PLXDC1 PNPO POC1A POGK POLB POLD2 POLE2 POLR1A POLR2C POLR2L POLR3C POLR3D POLR3GL POMGNT2 PPIB PPIH PPP1R9A PPP2R5C PPP3CB PPRC1 PPY PRADC1 PRCP PRDM15 PRKCSH PRMT7 PROCR PRPSAP1 PRRX2 PRSS8 PSD PSMD14 PSMG1 PSPC1 PTDSS2 PTP4A1 PTPN1 PTPN11 PTPRO PTRH2 PTTG1 PXDN PYCR3 R3HCC1 RAB13 RAB3GAP2 RAB5IF RABEPK RABIF RABL6 RAD51AP1 RAI14 RANGAP1 RAP1A RAP1GDS1 RASGRP1 RBM28 RCBTB2 RCC1L RCN1 REG3G RELL1 REV1 RGS7 RHBDF2 RHOF RIMBP2 RIPK3 RNF121 RNF13 RNF170 RNF44 RNF8 RNFT1 RNMT RORA RPAP3 RPL31 RPL6 RPS21 RPS27L RPS6KB1 RPUSD2 RRM2 RSRC1 RTCB RTKN RTRAF RUNDC3A RUNX1 RWDD3 RXYLT1 SAR1A SARS2 SAYSD1 SCD SCOC SDC4 SDF2 SDF4 SEC13 SEC22B SEC24B SEC61A1 SEPTIN5 SERPINI1 SETDB1 SFXN1 SFXN2 SGCD SH3BP2 SH3GL3 SH3GLB2 SHISA3 SHMT2 SIGMAR1 SIL1 SKAP1 SLAIN2 SLC1A1 SLC1A4 SLC25A22 SLC25A51 SLC2A2 SLC30A7 SLC30A9 SLC35A2 SLC37A3 SLC37A4 SLC38A9 SLC39A13 SLC39A9 SLC7A1 SLC7A5 SMARCE1 SNIP1 SNRPG SNRPN SOSTDC1 SOX9 SPATA6 SPATS2 SPRYD4 SPTBN1 SRM SRPX2 SRXN1 SS18L2 SSH3 SSR1 SSR3 SSR4 ST6GALNAC3 STAT5B STT3A STUB1 STX16 STXBP5L SUGCT SUMO1 SURF4 SUV39H2 SVIP SYCP2 SYS1 TAB1 TAC1 TAMM41 TARBP2 TATDN1 TBC1D9B TBCE TBXAS1 TCF19 TCIM TCN1 TEX11 TFF2 TFG TGIF2 THOC1 THTPA TICAM2 TIMM10B TIMM23 TIMM44 TIMP1 TIPE3 TK1 TM2D1 TM2D2 TMED4 TMED5 TMEM106C TMEM14A TMEM165 TMEM167A TMEM170A TMEM183A TMEM185B TMEM219 TMEM38B TMUB1 TOGARAM1 TOM1L2 TOMM20 TOMM5 TP53RK TPD52 TPI1 TPK1 TPM3 TPPP TPRKB TRABD TRAFD1 TRAIP TRAM1 TRAM2 TRAPPC8 TRDN TRMT10A TRMT13 TRMT2B TRMT61B TSHZ2 TSKU TSLIG3A TSPAN33 TSPAN6 TTC3 TTC39A TTC7B TTLL1 TTLL5 TUSC2 TXN TXNDC12 TXNDC9 TXNL4B TXNRD3 TYK2 UBA5 UBAC1 UBE2E3 UBE2QL1 UBE2T UBE2W UBE3C UBE4A UBXN4 UBXN6 UBXN8 UCHL3 UCHL5 UCK2 UFC1 UFSP2 UNC119 UNC5A UPF3A UQCC1 UQCC2 USP45 UTP23 UVRAG UXT VARS1 VCF1 VKORC1 VMP1 VPS13B VPS37B WASHC5 WDR43 WDR55 WDR83OS WFDC1 XPR1 XTBD1 YIPF3 YIPF5 YKT6 ZBED4 ZDHHC16 ZDHHC6 ZDHHC9 ZMAT3 ZMYND19 ZNF251 ZNF281 ZNF32 ZNF593 ZNF664 ZNF677 ZNF706 ZNHIT1 ZSCAN22

Column: pone.0143436.s003.xlsx-C8-Gene_Symbol
Caption: 926 and 893 DEGs, respectively. More detailed clustering results with DEGs are shown in **S3 Table**  List of genes in each cluster.(XLSX)  Click here for additional data file
Genes (692): ABCA13 ABHD16A ABHD4 ABL2 ABLIM1 ACIN1 ACOT7 ACSL1 ACSL3 ACTB ACTR3B ADAMTS12 ADAMTS20 ADAMTSL3 ADARB1 ADCK5 ADGRL2 ADIPOR2 AFF4 AFG2A AGGF1 AGPAT4 AGXT2 AHCYL1 AHCYL2 AKAP12 AKR1B1 AKT3 ALCAM ALG10 AMOTL1 AMY2B ANK3 ANXA4 APLN APOBEC3F APOE APOOL ARHGAP15 ARHGEF12 ARHGEF37 ARHGEF7 ARL6IP1 ARL6IP4 ARMCX3 ARMH3 ARSL ASIP ASTN1 ATAT1 ATP1A2 ATP1B3 ATP2A2 ATP2B4 ATP8B1 ATP9B B3GALNT1 B3GNT5 BCAT1 BCKDHB BCL10 BCL2 BCL2L1 BIN1 BIRC2 BMP5 BMPR1A BTBD9 BTRC C12orf56 C14orf132 C19orf18 C1QTNF3 C1orf122 C5orf15 C6 C6orf62 C6orf89 CACNB2 CADPS2 CAP2 CAPN2 CAPS CASP3 CAVIN3 CBX6 CCDC3 CCDC80 CCDC91 CCL28 CCNG2 CCNJ CD163L1 CD5L CDC25C CDC42SE2 CDCP1 CDK2AP2 CEMIP CEP112 CEP290 CEP350 CES3 CFAP263 CHRDL1 CLASP2 CLIC1 CLK3 CLMN CNIH4 CNNM1 CNTN2 CNTN3 CNTNAP2 CNTNAP5 COL14A1 COL18A1 COL1A1 COL1A2 COL3A1 COL5A2 COL6A3 COLGALT2 COPS9 CPED1 CPXM1 CRADD CTNNA3 CTNND1 CTPS1 CUL5 CWH43 CXCL6 CYB5R1 CYCS CYP1B1 CYP27A1 CYTH1 DAAM1 DAGLA DCC DCDC2 DCLK1 DCP1A DCUN1D4 DDAH2 DDX1 DGKG DHRS4 DIP2B DIPK1A DMD DMTF1 DNAH14 DNAI4 DNAJC1 DNAJC24 DNM3 DNMT3A DPCD DPEP2 DPY19L1 DPY19L3 DST DUSP23 DYNC1I2 DYRK3 ECD EDEM3 EFCAB12 EFHC2 EGF EIF4E ELAPOR1 ELMO3 ELMOD2 ELOVL5 EMB ENAH ENPP3 EPB41L4B EPHB3 EPYC ERICH3 ERRFI1 ERVW-1 ESRP2 ETFDH EVA1A EXOC3 F2R FA2H FAAH FAAP20 FAM107B FAM13B FARS2 FAXC FBH1 FBXO34 FBXW11 FERMT1 FERMT2 FGF1 FGF7 FGFR2 FGFR3 FGG FHIP1B FIBIN FIGNL1 FIRRM FKBP14 FKBP1A FKBP5 FLNB FMNL2 FNBP1 FOXP3 FOXQ1 FRK FRMD3 FRMPD4 FRS2 FRYL FSD1L FURIN FZD6 G2E3 G3BP2 GABRP GALNT1 GAPT GBF1 GCNT1 GIT2 GK GLI2 GLRA2 GLRX2 GLT1D1 GLYATL2 GMCL1 GNAL GNAS GNB2 GNB5 GNE GOLGA2 GON4L GPC4 GPC6 GPM6B GPR158 GPR160 GPT2 GREB1L GRID1 GRIP2 GRK5 GRM5 GRN GSKIP GTF2H3 GULP1 HDAC9 HDIP1 HEBP2 HECW2 HELZ HEPACAM2 HES6 HEXIM1 HIF1A HIVEP2 HK3 HLCS HNRNPA2B1 HNRNPLL HOGA1 HS2ST1 HS3ST4 HSD17B7 HSF2 HSPA12A HSPA4L HSPH1 HTR2C HTR7 ICA1 IER5 IFNAR1 IFNAR2 IFT122 IGDCC4 IGF1 IGK IGSF9 IL10RB IL17D IL1R2 IL1RAP IL24 IL4R INPP5D IQSEC1 ITGA8 JAKMIP2 JCHAIN JPH2 JPH4 KANK1 KCNG1 KCNN3 KCNN4 KDM6B KIAA1191 KIF1A KIF3B KIZ KLF5 KLHL18 KLHL7 KMT2A KRIT1 LACTB LARP1B LARP4 LDLR LEMD3 LEO1 LGALS9 LIG3 LIMCH1 LIN37 LMAN2L LMTK3 LOXL2 LPAR3 LPGAT1 LRRC17 LRRC40 LRRC42 LRRTM3 LSM14A LSR LUC7L LYRM4 LYSMD4 MAGI1 MAGI3 MALL MAMDC2 MAP2K1 MAP4K4 MAP6 MAPK4 MAPKAPK2 MARK3 MARVELD2 MBD4 MBOAT1 MECP2 MEF2A MEIS1 MEOX2 METTL3 MFN1 MFSD6 MITF MORF4L1 MORN4 MPDZ MPPED2 MRPL1 MRPL33 MRPL52 MTCH1 MTM1 MTMR12 MTMR7 MTMR8 MTRR MTSS1 MVB12A MXD4 MYH2 MYO10 MYO5B MYO6 MYOM1 NBEA NBL1 NDEL1 NEBL NELL2 NFIB NFIC NFKBIA NFRKB NHERF1 NMB NMD3 NMNAT2 NMRAL1 NPHP1 NPR3 NR2F2 NR4A2 NRXN3 NSG1 NT5DC3 NT5E NTAN1 NTNG1 NTRK3 NUCKS1 NUDT13 NUP42 NUP88 NUSAP1 OCLN OGDH OLFM1 OPALIN OPTC OTUD6B PALLD PARD3B PAX7 PC PCDH9 PCNP PCNX1 PCTP PDCL PDLIM1 PDLIM4 PDLIM5 PEA15 PELI1 PENK PER1 PHF2 PHF20 PHKG2 PIGB PIGF PIK3AP1 PIMREG PITPNC1 PKNOX1 PLAAT3 PLCD3 PLEKHA5 PLK2 PLP2 PLS1 PMP22 PMVK POC1B POFUT2 POLR1B POLR2D PPA1 PPFIBP2 PPM1H PPP1R12A PPP1R3D PPP2CA PPP6R3 PQBP1 PRDM2 PREB PRELID3B PRKCZ PSMD12 PSMD9 PSME4 PSTK PTBP2 PTGFRN PTK2 PTK2B PTPN3 PTPRG PTPRS PYGL QKI QTGAL RAB23 RAB36 RAB40B RABEP1 RAD54L RAP2A RAPGEF1 RASA1 RASAL2 RASD2 RASSF2 RB1 RBFOX2 RBKS RBM14 RBM25 RBM47 RCN3 RFESD RFK RGS12 RGS2 RHOF RHOU RIC8B RMND5A RNF123 RNF220 RNF34 RPL14 RPS6KA1 RRAD RTL8C RUFY1 RUSC1 S100A8 S100A9 SACM1L SCN2A SCNN1B SEC23A SEC31B SEC63 SELENBP1 SERF2 SETD5 SH2B3 SH3BGR SH3BP4 SH3BP5L SH3KBP1 SH3PXD2B SHISAL2B SHOC2 SIGLEC5 SKA2 SKIC3 SLAIN1 SLC22A2 SLC25A25 SLC2A8 SLC30A3 SLC30A5 SLC30A6 SLC33A1 SLC35A3 SLC37A1 SLC38A1 SLC44A2 SLC5A1 SLC5A4 SLC7A2 SLC7A9 SLC8A1 SLC9C1 SLIT2 SMAD2 SMAD5 SMARCD2 SMC6 SMOX SMYD3 SNX27 SOCS4 SOCS6 SON SORCS2 SOX13 SOX8 SPAG1 SPC24 SPOCK1 SPRY3 SPTY2D1 SRGAP3 SRPK2 SRSF11 SSPN STAM2 STBD1 STIP1 STK33 STK39 STOM STOX1 STXBP6 SUGP2 SULT1E1 SYNE1 SYNGR1 SYNJ1 TAF13 TAGLN2 TARS1 TBC1D1 TBC1D9 TCEAL9 TCF12 TCTN3 TEKT4 TENM1 TEX29 TFPT TGFB2 THEM5 THNSL2 THOC5 TLCD3A TLE1 TLK1 TLL2 TMA16 TMBIM4 TMCC1 TMEM100 TMEM131L TMEM185A TMEM243 TMEM26 TMEM35A TMEM79 TMEM8B TMTC2 TMX4 TNFAIP3 TNFRSF21 TNIK TNRC6A TOB1 TOR1AIP1 TOX2 TRIB2 TRIM16 TRIOBP TSC2 TSPAN9 TSPO TSR1 TUBA1A TUBB TUBB2A TUFT1 TUT7 UBAP1 UGGT2 UGT2B17 UIMC1 UPF3B USP1 USP14 USP43 UTY UVRAG VAV1 VEGFD VPS13B VSTM4 VTCN1 WBP4 WIPF2 WNT3 WNT4 WWP2 XPNPEP1 XPO1 YES1 YIPF4 YJU2B YWHAE ZBTB17 ZBTB35 ZBTB47 ZCCHC7 ZDHHC2 ZEB1 ZFAND2A ZFR ZFYVE16 ZNF263 ZNF513 ZNF821 ZSWIM6
